Paper: PMC7855740
Source: Rummagene, which extracts columns of genes from supplementary tables. Genes are given as human symbols even where the study used another organism, and not in the table's order.

Column: v1.xml-Table_1-Gene
Genes (8): MCM8 SYCP3 TRIP13 DMC1 SYCE1 STAG3 PSMC3IP MCM9
